Paper: PMC12785079
Source: Rummagene, which extracts columns of genes from supplementary tables. Genes are given as human symbols even where the study used another organism, and not in the table's order.

Column: cells-15-00038.nxml-Table_1-Antibody
Genes (6): CD14, CD163, CD38, CD68, CD8A, PECAM1
